Paper: PMC11488311
Gene lists read by software from the paper's tables and supplementary files (Rummagene). Names were converted to human gene symbols, whatever the organism studied; row order is not kept.

Column: ACEL-23-e14241-s002.csv--GENE
Genes (125): ZNF462 NOC3L TYMP RPA2 TERF1 NFYC OCIAD1 SH2B3 UBE2D2 KBTBD6 MGA TRMT1 PSMC3 PPP1R36 BANP RPAP2 TEX9 FLI1 PIK3CB SLX4 PRRC2A STAG3 IKZF1 UNC80 POT1 PRDM7 ATP8B4 SRSF9 XPO7 PARD6G SMARCC1 WEE1 SMC4 NOL11 GAB4 ATRX HBB EXOSC9 NKX2-3 PABPC4 ATIC CDA PEG3 SRSF6 ZNF208 BEST4 VIPR2 ZFHX3 MAX CTC1 TCL1A USP7 TRMT61B TENT4B SPOCD1 SAMHD1 MUC8 TK1 TEP1 RFWD3 CFAP184 EXOSC10 EIF3CL CEBPA DIS3 TERF2 ZC3HC1 PRDM14 DMRT1 PPRC1 SMC6 HSPA4 GATA2 UPK3B RTEL1 ACD POLN ADAP2 MAGEA6 STK31 PPP4R3A MST1R APOE PARN ATM CIMAP1A SMC1B RPA1 TGS1 BRCA1 TEN1 ZCCHC8 ZNF236 SLC2A9 MPHOSPH6 PML TNPO3 KITLG MCM4 HLA-DMB PSMB4 DCAF12 LONP2 POLI MAP2K2 ACYP2 DCAF4 ZSCAN5B PARP1 ASB13 MPHOSPH9 DKC1 TYMS MAGI3 VIRMA EXOSC6 CHD1L SLC16A4 THRB RAB2B TERT SENP7 SMUG1 NAF1 SHQ1
